Paper: PMC8073913
Source: Rummagene, which extracts columns of genes from supplementary tables. Genes are given as human symbols even where the study used another organism, and not in the table's order.

Column: 12885_2021_8104_MOESM3_ESM.docx-0-Gene; 12885_2021_8104_MOESM2_ESM.docx-0-Gene; 12885_2021_8104_MOESM1_ESM.docx-0-Gene
Caption: Figure 4 shows the prognostic value of GPC-**3**  Additional file 3: Supplemental Table 3. The prognostic value of the mRNA expressions of GPC genes in sorafenib treatment HCC patients
Genes (6): GPC1, GPC2, GPC3, GPC4, GPC5, GPC6
